Source: Rummagene, which extracts columns of genes from supplementary tables. Genes are given as human symbols even where the study used another organism, and not in the table's order.

Genes (930): CMA1 ANP32A SLMAP UQCR11 TCAP PSMD4 AKAP12 CDH13 TXN2 NME2 TTR CD36 CISD1 UBE2V1 BAG3 CHMP1B UBL5 POTEI CP CA3 HMGB2 ENO1 PSMC6 NUCKS1 HSD17B10 PRKACA DUSP3 ADSL CSRP3 HMGB1 SUB1 COA5 DECR1 XIRP1 ENSA HSPB6 HNRNPK LDHB TPI1 TNNC2 VDAC3 EIF4H SMPX TIMM13 MDH1 PFDN6 VCL HSP90B1 SARNP MYL3 BKGD PRELP RPL12 SUCLA2 SGCG EIF4B DMD TXLNB MYH8 HMGN2 ECH1 GMFB CKM FBP2 MYH13 COBL ASPH RPS16 GAMT ATP5F1B CTSG AKR1B1 NACA TFAM NDUFB4 DDAH1 HMGA1 ELOC NDUFA9 PDHA1 NDUFB9 RCSD1 SZRD1 PDCD5 NDUFB2 A2M APOA1 QDPR KIAA1191 TNNT1 S100A10 LAMB2 SNAP29 FN1 ADH5 PYGM TGM2 S100A6 PLG ENDOG CALU LRPAP1 ATP5F1A RAN ETFB HMGN3 CDV3 MYH3 ACTG1 APOC2 MYH1 OLA1 RPS23 KPNB1 NDUFA2 PROB1 YBX1 PEA15 RNH1 UBE2L3 SVIL EIF5 LAMTOR1 AOC3 NDRG2 GRHPR NOLC1 COX6B1 OGDH COX4I1 RAB10 MYOT PKIA HPX SDHB SPTAN1 GSTT1 ANXA2 HIBCH NES RPL24 PPP1R2 HADH ETFA SYNCRIP CALM3 DPYSL2 KNG1 HNRNPDL PPIA UQCRQ CPT1B RAD23B CACNA2D1 COL5A1 KRT10 MYH7 PDIA3 POTEF CHMP2B COL21A1 RPS17 FXYD1 CSRP1 ATP5MG TNNC1 COL14A1 COPS9 PPP2R1A FHL3 GPD1L OBSCN ATP1B1 GPD2 SSBP1 ATP5PD ATP5PB RPLP2 CFL2 CALR SNCA CAPZB PHB1 CSTB H1-4 KRT18 ALDH2 NNT TPR ACAT1 TTN LDHA CS PTMS UQCRH PSME1 PDLIM7 NDUFA8 VTA1 COL1A1 LGALS1 SERBP1 SOD2 ATP5MF SYNPO2 COL15A1 RPS29 ACTA1 UQCRB AAMDC S100A4 AIFM1 LTF ESD HNRNPC TPSAB1 UBAP2L RPL23A NAXD CAP1 VAPA TIMM8A PSMC3 TKT FAM162A HK1 CRIP1 SCCPDH TPM1 MYH11 SQSTM1 RPL13 RPL31 DLAT LSM5 HNRNPD CFB ORM1 AMPD1 PFDN2 HNRNPH3 TMSB4X EDF1 PVALB SYPL2 PLIN1 ALDH9A1 CAPNS1 S100A8 TRDN MSRB2 SRSF1 HSP90AA1 MYH2 MYBPC1 GCSH HSPB7 PYURF TPM2 SDHA FKBP1A ACTN1 TPM3 LAMB1 MLIP LRRC20 LAP3 RPL11 NDUFS1 PIN4 RPS18 DES LSM3 TYMP JPH1 EEF2 E2F7 VAT1 ADSS1 CUTA NDUFS6 VDAC1 SH3BGRL TNNI1 APOE MACROH2A1 PABPN1 ACAA2 GGT5 CYB5R1 AK2 ALYREF TMT1A CLTA C19orf25 NDUFB3 COX7C SEPTIN2 LANCL1 PGAM1 NDUFS8 COL5A3 USP14 LMNB2 CDC42 PGM1 FBN1 PRKAR2A CCT5 NAP1L4 H1-5 MPST ERP29 KRT19 WARS1 RPL23 PFN1 IDH3A AKR1C3 SYNM DYNC1I2 DCN ALDOC PHPT1 DSTN GAPDH EEF1B2 JPH2 NDUFA5 OGN NIPSNAP2 ITIH4 TMOD1 DLST FABP5 MYPN TAF15 COL3A1 MYL2 NDUFV2 CHMP4B ECI1 AZGP1 HSPB2 H1-0 AGER SGCD CASQ1 FIS1 CNN1 LMOD2 CLTC CHMP5 MAPK1IP1L GYG1 SAMM50 HSPE1 KCTD12 DCUN1D1 RPS3A AK3 CCDC185 CRIP2 PPIF RPL35 AHSG GRN SCP2 RPS2 APOA2 APEX1 ATP5F1D ACSL1 ECHS1 RPL8 TIMM10 SLC25A3 BLVRB ASPN AHNAK JSRP1 SYNC FLII GOT1 CCT6A ADIRF RAB5B MYL9 MYL4 CAP2 PRDX3 GNB1 APOA4 FBLN5 HRC STIP1 COX19 UBAP2 NDUFB7 CMBL HSPA8 CLU KRT16 HNRNPA1 TALDO1 ZYX NEDD8 EPDR1 KRT8 MYL11 COQ6 CPA3 SMYD1 PFDN1 VAPB COL5A2 STBD1 GLRX RBM3 TNXB TNNI2 TXNDC17 USP5 CAMK2A BTF3L4 PADI2 GLRX5 PSMC4 RPLP1 HP TPT1 ATP5F1C RPS5 DPT HSPB3 LRRC47 ENO3 ATP2A2 PRDX2 HSPD1 LDB3 HSDL2 NDUFS4 H2AC21 AFG3L2 LMCD1 SH3BGR PIN1 SORBS2 GBE1 FTH1 GPD1 ANXA1 SERPIND1 ATP5PO PARP1 SETD7 HRG AKR1A1 ACP1 ATP5ME AGL MFAP5 BANF1 ZSWIM4 FLNC TUBB4B ANK1 CCT7 TAGLN2 UBXN1 HSPA9 ANXA5 NDUFV1 PPBP UQCRC1 PDLIM1 DAG1 MYL1 PTGES3 TXN SRI ARPP19 B2M GNB2 STMN1 NDUFB10 ARPC1A MFAP4 PGLYRP2 HSPA5 EIF1 GLOD4 UNC45B HIBADH MYBPC2 HSPB1 NPEPPS CKB HNRNPM CHCHD3 YWHAG RPL29 BGN LUM HSP90AB1 RPS11 PDLIM3 VCP UQCRC2 DYSF KRT9 SORBS1 TGFBI FARSA DCTN2 UBE2V2 FGA COL4A1 COL6A3 CAPN3 HNRNPR COL1A2 NDUFS3 MYL6B XPNPEP1 KRT2 DPY30 GLO1 SMTNL1 RPS10 CCT2 NID2 CAVIN4 MYH6 HNRNPAB FH COL18A1 ABLIM2 SERPING1 SYNPO LZIC COQ8A SUCLG1 HADHB SKP1 KRT1 STAC3 TPD52 PDAP1 PRDX5 SNX3 CKAP4 APEH PSMD9 F2 S100A13 ACYP2 PARK7 RAD23A NDUFB5 RYR1 SLC25A20 PBXIP1 LGALS3 NDUFS5 SERPINC1 TNNT3 CHCHD2 MTCH2 LYZ SIAH2 CCDC124 KRT14 ACTN3 LRG1 DPYSL3 MTPN COA6 TPPP3 ALDH4A1 IDH2 GRB2 ATP6V1G1 PSMA1 HSPB8 PRKAR1A RPL34 HINT2 MYL6 RTRAF PACSIN3 UBE2M CYCS TUBA4A P4HB BIN1 TOMM70 HMBS NDUFA6 ADPRHL1 RPS25 HNRNPU PPP1R14C IMMT APOBEC2 LAMC1 CIRBP HSPG2 CKMT2 ARHGDIA PLIN3 MAP4 HNRNPA2B1 RPL7 ANKRD2 H3-7 PPP1R1A COA4 MIX23 MYLK2 CRAT CD84 PFDN5 CRYAB RPL30 LASP1 TLN1 RPS21 C1QBP YWHAZ UFM1 LAMTOR5 VBP1 NDUFB11 SET COPS3 WDR19 ACTN2 TUBB AHCY PALMD BSG CAT HEBP2 AMBP PFDN4 NEB A1BG S100A11 PLEC NSFL1C COL6A1 NUCB1 JPT1 APOH FAU CAST SLC25A11 TSTD1 MPO ATP1A2 EHD1 CORO1B MAPT CCT8 C4orf54 ALB FHL1 PSMC2 RPS8 KLHL41 MYL5 RCN1 APOC3 CA1 GPI NDUFA13 FLNA DLD ALDH1A1 HSPA2 NEXN MYO1C CDKN1B ALDH1B1 FARSB RPS14 CYC1 COL4A2 CAVIN1 PDHB ACO2 GSR MYH7B LAMA2 KRT12 FUS SFPQ PEBP1 ATP2A1 HBB PRDX6 GSTM2 PAFAH1B2 NDUFA10 ACTB PRDX1 MYH4 PCNP GSN TRIM72 UBA1 FAM169A RPL36 HMGN1 FABP4 CALD1 C9 PREP SPEG PPP1R7 FABP3 PFKM H1-2 SLC4A1 MYBPH YWHAB MDH2 RPL17 CCDC43 MYOM2 YBX3 ISCA2 EEF1A2 TUBB6 DBI ANXA6 MSN RPS19 LAMA5 UCHL1 RPSA ACADM NDUFV3 COX17 COX6C AK1 CLTB PSMD11 RPS26 ACADVL ATP5PF GSTA5 CHCHD10 GPT EPB42 CBR1 ERLIN2 EIF5A ALDOA TAGLN PKM MT-CO2 KPNA3 PCBD2 PSAP CTSD XRCC5 YWHAE EIF4G1 MYOM3 SYNPO2L KLHL40 SRL NRAP XRCC6 PPP1CB GYS1 CRYZ FGB FKBP3 CANX PSMA6 COXFA4 SERPINA3 PGAM2 S100A1 GC SNTB2 CASQ2 RPL10A ACTN4 SH3BGRL3 DNAJB4 DCXR HBD STUB1 FGG FUBP1 HHATL PDCD6IP MIF PSMD5 NOL3 RPS28 MUSTN1 EEF1D CAPZA2 FTL TMA7 RTN4 ALDH5A1 CDC37 PCBP1 PGK1 VIM MRPL12 GSTP1 NDUFS7 MB SLC25A4 LAMA4 CZIB MYH9 SELENBP1 NPM1 CLIC1 KGD4 PGRMC2 COL6A2 NENF HAGH RPS20 RBMX COQ9 MYOZ3 NUCLEOLIN ACTG2 CTSB NDUFA7 RANBP1 SOD1 HDGF NID1 NDUFB8 PSMB7 CFL1 TPD52L2 TMSB10 VTN ETFDH HINT1 EEF1G RPS7 HSPA1B ORM2 PSMA5 PDHX MT-ATP8 DENR SPTB RTN2 AKT1S1 JCHAIN MYOZ2 LMNA SRP9 CRKL SRSF2 JPT2 TPPP S100A9 UGP2 COL2A1 MYOZ1 RPS13 SGCA CAVIN2 APOB TMEM109 C4BPA CD59 MATR3 CA2 RPL38 TBCA KCNB2 CFH PSMB6 WDR1 GOT2 SLC25A12 COX5B C3 EHD2 PCMT1 BZW2 PTMA CACNB1 PPP1R12B PRR33 MYOM1 ATOX1 PDLIM5 ANXA11 LONP1 ATP5IF1 TMOD4 RPS12 PHB2 CNBP NDUFA12 SOD3 MACROD1 PLPBP RPL27A ENO2 VDAC2 SERPINA1 LMOD3 HADHA COX5A RPL27 DCD TPM4 DNASE2 PAICS ADH1B SRSF3
Column: jnd-11-jnd240050-s003.xlsx-Proteins-final-Unnamed_1

Paper: PMC11380306
